Gene lists read by software from the paper's tables and supplementary files (Rummagene). Names were converted to human gene symbols, whatever the organism studied; row order is not kept.

Genes (5): CACNA1C CAMK2B RYR2 BCL2L11 ATP2A2
Column: ADVS-12-2409871-s001.docx-0-Targets

Paper: PMC11905000
